Paper: PMC7303144
Gene lists read by software from the paper's tables and supplementary files (Rummagene). Names were converted to human gene symbols, whatever the organism studied; row order is not kept.

Column: 41419_2020_2581_MOESM6_ESM.docx-0-Gene_symbol
Caption: mRNA was calculated by the 2−△△CT method22. The primers are listed in Supplementary Table **S1**  Supplementary Table S1
Genes (7): PPP1CC CCND1 CCNE1 PIK3CD MMP2 PPP3R1 MMP7
